Paper: PMC9936314 (part 7 of 7)
Gene lists read by software from the paper's tables and supplementary files (Rummagene). Names were converted to human gene symbols, whatever the organism studied; row order is not kept.

Column: Table_3.xlsx-Necroptosis-gene_id
Genes (1884): PRDX2, LIMS2, RPS6KA3, MCF2, THOC6, PGAM5, CTNNB1, KLHL20, DUSP6, TP73, NQO2, LGALS12, ALDH1A2, IFNA2, TNFRSF8, SGPP1, UBQLN1, USP42, CD70, PPP1R15A, CHD8, AIMP1, FIS1, NUDT2, SIN3A, USP17L3, SMAD3, RAG1, PLCG1, MPO, ACVR1, SON, PDCD6IP, GNA13, ARHGEF17, C5AR1, NIBAN2, GLI2, MX1, ELMO2, GPR65, FBXW7, CIDEA, CD38, PRAMEF19, CHM, DNAJC5, DRAM1, XKR9, PIP5KL1, RPS6KB1, RHOT1, FGFR3, ISL1, CASP5, RPS6KA1, ACVR1B, DELE1, ING2, HRK, LRRK2, TIA1, SIGMAR1, RABEP1, THRB, GIMAP8, HDAC4, SIX3, PDCD7, MCM2, EYA2, DNASE2B, TIPE1, FGF8, INCA1, RPS3, CASP6, PARP1, DAPK1, NRBP2, XAF1, ACVR1C, CLN8, CTH, IL12A, EDA2R, IKBKG, BMP5, MT3, BRCA1, NLRP1, LRP1, MYDGF, LGALS16, NDUFA13, PRDM11, ANP32B, LGALS1, LYN, GCLM, YBX3, RAPSN, TGFB1, IRF7, SCN2A, RASGRF2, CDK5R1, FOXC1, BCL10, MAP3K20, GRM4, DAPK2, IL1B, SEMA4D, NMNAT1, HLA-G, ERBB3, CDH5, HIF1A, ID3, RTL10, MNAT1, PDCD2, FXR1, TJP1, FGFR2, KDR, PRKCZ, PTH, TNFAIP8, HSP90AB1, CASP9, MSH6, TMIGD1, PAX7, CD3E, CIAPIN1, KRT20, UBE2V2, MYC, MYO18A, IRF1, PIK3R2, PIM1, SIAH2, CD5, STEAP3, PKHD1, SYCE3, SETX, SKP2, AXIN1, VDAC1, UBC, TMBIM4, TYROBP, HSPA1B, ATN1, RPS27L, ANKRD1, CSRNP3, TLE1, TRAP1, YWHAQ, PRAMEF8, MAPK3, DNASE1L3, SLC7A11, PAK5, TNFRSF10B, ADAM17, RBM10, CHI3L1, PRAMEF6, PDK4, CAAP1, DPF1, TRIM32, AIMP2, CHEK1, IGBP1, UBE2D3, RABGGTA, TRAF3IP2, SGPL1, ATF5, EYA3, MAZ, SEMA5A, FCMR, SIK1, PIK3R1, GULP1, CREB1, IL13, BCL2L15, XBP1, GBA1, SAP18, SUPV3L1, TGM2, PRAMEF5, IL2RA, GPRASP3, PNMA1, BNIP1, MITF, SST, GNGT1, AMBRA1, ENO1, LTK, MAP3K10, CAPN2, HIPK1, MAL, TOX3, KMT2A, E2F2, PRNP, SLC35F6, DIABLO, STPG1, HTRA2, POU3F4, YWHAZ, TRAF4, EVA1A, SNCB, TSLP, NGF, ITCH, IL31RA, DYNAP, BRAF, NKX3-1, GCLC, PAX3, CAPN13, NR3C1, CCND2, LALBA, MAP2K6, BRSK2, CTSC, CUL1, ARHGEF19, PALB2, SEMA6A, SLC25A5, CHEK2, FGD4, JADE1, CRLF1, MFF, ANXA1, AREL1, ATF2, FGF20, OBSCN, GFRAL, NR1H4, SLC75A1, CEBPB, MYBBP1A, DYRK2, PIK3CA, GNAI2, CPEB4, JUN, HMOX1, OMA1, UXT, NAIP, DBH, RGN, MAG, SHB, PTTG1IP, ALKBH1, ADARB1, CITED2, RTN4, PRAMEF20, CADM1, UNC13B, ELMO1, RPL11, PRAMEF15, ITGB1, LGALS3, CASP14, ALKBH7, CRH, S100A14, AGO4, GAPDH, SH3RF2, PAK6, NDNF, PPP2R2B, HTR2B, SLIT3, GRIN2A, BAG6, BCL2L14, C19orf12, P2RX7, ROCK1, TNFRSF9, CD40, ECT2, PRAMEF33, ZDHHC16, UBE2K, ZNF16, TRIM24, RFFL, USP17L5, P4HB, H1-0, PIK3R5, CTLA4, ATG4D, NCSTN, SPIN2B, IER3IP1, OPA1, KIF1B, TNFAIP1, JTB, WWOX, PLAGL1, PTPN1, USP17L18, TM2D1, CLIP3, BMP2, CD248, WNT7A, USP17L10, TMBIM1, PIDD1, IHH, RTN3, BLCAP, FAS, ZC3H8, FGF10, SIX1, POLB, ARF4, TFAP2B, USP36, PCID2, CIDEC, NPY5R, NGEF, ATG7, FOXL2, EP300, AQP1, ETV6, TSC2, PPARG, NOTCH1, NAA35, DDX5, IL17A, PPP1CA, STAT5B, GADD45A, PPARD, STAT1, NOL3, TSC22D3, CYLD, PDCD10, PRAMEF27, CRADD, UNG, MAGED1, ICAM1, PRMT2, NR4A2, AEN, CDC73, NCOA1, SHISA5, TLE5, BAG1, NCF1, HAND2, YARS1, GHITM, NGB, GZMM, DIDO1, APOE, CDK1, ZSWIM2, UBAP2, EGLN2, ATM, SIAH1, SCX, HIP1R, PLEKHN1, THRA, ALPK2, MTFP1, EPB41L3, PARK7, PMAIP1, PLAUR, TIMP3, NOD1, RHBDD1, TNFRSF21, FZD3, OGT, SERPINB13, MEGF10, RNF152, SHARPIN, PRKD1, CCL2, GATA2, CNR1, GZMB, IFT57, ID1, HCLS1, IL1R1, FOXO3, E2F3, PAFAH2, LY96, PLAC8, PLK3, CDC42, DAPK3, PSMG2, ITGAV, BCL11B, NFE2L2, ACER2, YME1L1, HERPUD1, TNFSF14, BLID, ZFAND6, PAX8, NTRK1, PEG3, CTTN, TIPE2, ERBB4, TRIO, SFN, NTF4, LCN2, KCNIP3, EAF2, NQO1, NSMF, TFAP2D, LGALS13, XIAP, SPATA2, CTSD, DFFA, BNIP3, ZNF205, TNFRSF6B, PRAMEF22, ARF6, DHRS2, VAV1, KRT18, MCL1, APEX1, PPP1R10, CASP8, BBC3, PRKCD, EDN1, GLS2, FBXO11, VAV2, SCIN, PLEKHG5, CDIP1, STK40, UBE4B, TNFRSF1A, CECR2, HEY2, ALK, PCGF2, CCL5, BMX, KLLN, ZNF443, SIRT4, ITPRIP, PIM3, USP17L20, RAMP2, APC, IFNB1, GSK3A, OSGIN1, BTC, NOC2L, NR2E1, LGALS7B, GABRB2, MAP3K14, BRCA2, DNM2, PA2G4, TNFRSF10C, HPN, CAPN1, FAM3B, LATS2, DDIT4, ZC3H12A, CDK5, TCTN3, TMEM219, AGTR2, IRF3, CDK11B, MRPL41, ZFP36, ZBP1, CFDP1, BIRC5, MAGEH1, AKR1B1, MICAL1, USP17L21, TRIM2, CUL3, SGMS1, LANCL1, CBL, SUDS3, TRPC5, GSK3B, ARMC10, PPIF, MZB1, CARD11, PRELID1, GHSR, CRKL, HIGD2A, MMP9, HS1BP3, DFFB, GRINA, APAF1, RASSF6, RASSF7, MFN2, GZMH, ARHGEF9, FASTKD2, IL12B, ADAR, ERN2, BECN1, TCIRG1, DOCK8, DIPK2A, DEDD2, TPD52L1, E2F1, ASAH2, SHF, PTK2, DNAJB6, GLO1, SORT1, IL20RA, SMPD1, CTNNBL1, RNF216, FOXB1, PLK2, CDCA7, DAB2IP, WNT1, ITGA5, BIRC3, PTEN, NOX1, TMEM214, COL2A1, TRPM7, HTT, PRAMEF10, FGFR1, ZNF420, FLCN, TRIM35, RHOB, MTDH, SLC9A1, KALRN, IDO1, USP17L15, TNFSF9, ZNF268, TNFRSF10A, CCN1, CCAR2, SLC25A27, BACE1, GSN, DDIT3, ATF4, NISCH, NTRK2, RRP8, TNF, PHB1, SLC5A11, HSPA9, CD44, BCL2L1, BMP7, LGALS9, TRAIP, CYP1B1, TOMM22, ATG5, S100A9, DDX42, RIPK1, MAEA, DNASE2, BLOC1S2, CRIPTO, AHI1, FGF4, INHBA, ING4, BIRC2, TMEM161A, CHIA, MIEN1, CHUK, ERCC6, PIM2, SRA1, RNF144B, TBX1, PPP1R13L, POU3F3, PKN1, VCP, TNFSF10, PTGIS, ITGB2, HSPD1, OSR1, PUF60, SOCS3, GZMA, PDIA3, JAK2, SPDEF, ARAF, MCF2L, MDM4, TNIP2, MYB, GPLD1, PHLDA2, CALHM2, RB1, PRKCE, CD14, CTNNA1, CSF2, AGAP2, PRR7, PRKACA, TPT1, NEUROD1, ADM, FLT4, HIF3A, SIX4, CCL21, GPAM, STK17A, NAE1, BAG3, CX3CL1, CLCF1, FABP1, USP28, LATS1, BCLAF1, ZMAT3, NKX2-6, NAT8, ARHGEF18, RARG, PLA2G3, CFL1, TIAM1, GDNF, TNFRSF12A, EGR1, CCL3, TEX11, SERPINE1, SH3RF1, EPHA7, SLC1A1, NES, LOX, SELENOK, PAEP, CDK19, EEF2K, PAWR, HSPB6, MYOCD, PPP3R2, LRP8, SYVN1, SOD1, IFI27L1, SHC4, ASIC2, FOSL1, HNRNPK, ARHGEF2, SERBP1, DRD3, IL3RA, AGT, SFPQ, ITSN1, KIFAP3, POU4F1, HIGD1A, IL4, HCAR2, MED1, CTSH, HIP1, UBB, CLEC5A, ALX3, BCAP29, TCP1, ECSCR, FADD, CKAP2, SNCA, PAX2, BTG1, LILRB1, MYBL2, SHC1, LRP5, CLDN7, NOS3, SLIT2, MAP2K4, TNFSF18, AMIGO2, STYXL1, DNAJC3, GRIK5, BCL2L10, SAP30BP, TIAL1, ELL3, RNF130, RXFP2, BRAT1, PACS2, GAS1, SCRT2, NANOS3, MAP2K5, SOX10, ATP5IF1, ANP32A, PPP2CA, PCSK9, CDC34, WNT11, FMN2, IL6ST, SPHK2, APLP1, CTSL, XKR7, SAV1, PRKAR2A, EN1, PTMA, ANXA4, USP47, ADCY10, CD5L, PRLR, STX4, HSPB1, NFATC4, CRYAB, HK2, FBXO10, TNFSF15, EGR3, GPX1, AURKA, GSTP1, FLNA, IL6R, FAIM2, SULF1, BAG5, DICER1, GDF5, TIPE3, LCMT1, CTSB, USP17L24, BAG4, MYD88, RTKN, PRKX, YAP1, SLC25A6, SET, IL1RAP, DDIAS, F2R, MEF2C, RASSF3, CD28, HSPA5, BRMS1, IFI27, ITGA1, YWHAE, PLAGL2, VAV3, ATAD3A, TSPO, LAMP3, SHQ1, RAF1, PRKACG, AKT2, BCL7B, CAMK2D, EGLN3, DAP, NGFR, UBE2M, AURKB, PRAMEF4, GBE1, CLPTM1L, APPL1, TRAF3, NHLH2, MAD2L1, SRPX, NUGGC, WNT4, C1D, CD3G, RBM5, PDE1B, CALR, PRKRA, KPNB1, DNMT1, ACTN4, PRAMEF9, ERCC2, PRKCA, ABL1, MAPK8, MAP3K12, DUSP1, FZD5, TFDP2, KCNB1, CARD16, ERO1A, SLK, TFRC, USP17L17, IP6K2, NLRP2, LAMTOR5, PRKAA2, BCAP31, GABRA5, MARCHF7, TP53INP1, UMOD, GNB1, FNIP2, ITPKB, PLA2G1B, VSTM2L, TAOK2, ANO6, CARD18, SNW1, RNF186, HSP90B1, CUL2, PRAMEF17, UACA, TMEM102, DNAJC10, PPP3R1, RFK, APH1A, SOCS2, NCK1, ADAMTS20, TFPT, SLC25A4, CD27, MAPK7, STK11, TMEM123, PRKCQ, APIP, UBA52, PPID, PPT1, CGB3, WNT10B, FFAR4, ZC3HC1, PAK2, NACC2, PLEKHG2, API5, WNT5A, FKBP8, DNAAF10, WFS1, NKX3-2, EIF2AK3, MPV17L, CASP1, TAF6, IKBKE, APOH, NTF3, WT1, RNF34, BMPR2, ITPK1, MAGI3, PDK1, CASP8AP2, CEACAM6, CD160, SFRP4, ARHGDIA, NLE1, MECOM, LEF1, FAP, ITGAM, GATA1, PNMA3, NFKBIA, PROK2, ARHGEF16, RNF122, GSDMA, SLC46A2, TCF7L2, HMGB1, ROBO2, WDR35, EEF1E1, JAK3, EYA1, TLR4, DCC, CDK5RAP3, FGD2, IL33, TMF1, SP100, ESR1, G6PD, RALB, UCN, MNDA, SLTM, LRP6, ST3GAL1, PELI3, FHL2, SPTLC1, NOX5, USP17L13, TRIB3, GAS6, PIAS4, FGF21, DOCK1, UTP11, MTNR1B, RASSF5, CARD10, TNFRSF18, BCL7C, DEDD, AIPL1, CRYAA, CFLAR, YWHAH, RBM25, ADORA2A, RET, ATF6, XRCC2, FLT3, HIC1, TRADD, BAX, FRS2, TFDP1, DNMT3A, CDKN1A, SDF2L1, ITGA6, SOX4, PPP3CA, PRAMEF25, DAD1, FYN, CARD6, ZDHHC3, THBS1, CASR, MRPS30, DDX3X, HDAC2, IGFBP3, VIP, ACTN3, BOK, URI1, ARL6IP5, MAP1S, PEA15, CRIP1, CSRNP1, IRF5, ERP29, CSRNP2, IL10, IFI16, MAEL, S100A8, DDRGK1, FOXA1, AIM2, RELT, SPI1, CSNK2A1, CCL19, ING5, KITLG, PRAMEF11, SELENOS, PTN, PTPN2, FOXO1, HMGB2, CARD8, UNC5C, ANP32E, IL2RB, TMTC4, MADD, CSF2RB, TPX2, C3orf38, PRAME, GAL, ACIN1, TBX3, DAXX, PDK2, USP53, TOMM70, SEMA3A, ARHGEF11, GCG, PRKCG, MINDY3, STIL, LTA, ESPL1, DYNLL1, GML, HSPA1A, FANK1, BTK, GHRL, TWIST1, ITGB3BP, BMF, RNF41, HGF, C6orf120, ALOX12, CXCR4, RPS3A, ARRB2, HCK, IKZF3, MIF, HOXA5, ATP2A3, TREM2, PARP2, CAST, GSKIP, SOD2, RELA, TNFRSF25, LCK, TGFB2, PSEN2, THEM4, CARD9, BNIPL, PHB2, TP53I3, MAP3K11, HMGN5, ZFP36L1, ACTN1, GABARAP, PYCARD, CLU, AR, RYR2, IGF2R, ATF3, CBX4, AIFM1, USP17L12, BCAR1, IFI27L2, BEX2, EIF2S1, CASP10, MLH1, TERT, CAMK2A, PEG10, BIK, NCK2, GNRH1, PXT1, SKIL, DLX1, FASLG, MAPK1, ANKRD13C, RPS6KA2, SSTR3, AKR1C3, RETREG1, FXN, ADAM10, CREB3, ZBTB7A, DDAH2, BARD1, CLC, CUL4A, CD74, TCHP, NEFL, TAX1BP1, DKK1, TRAF7, UFL1, KANK2, UBE2Z, SPHK1, GLRX2, GDF6, ING3, NAA38, RACK1, SFRP5, USP17L8, RHOT2, PTPN6, STRADB, SNAI1, PIK3CG, DCUN1D3, CXCL12, P2RX4, IFNG, CDK11A, SH3GLB1, POLR2G, PAGE4, MERTK, PPARGC1A, TNFAIP3, DUSP9, CHMP3, TMEM117, MAPK8IP1, DSTYK, ANKLE2, IKBKB, HINT2, EIF5A, FGD1, IFIT2, UNC5B, NEURL1, DRAXIN, MAPK9, NLRP3, CASP2, CARD14, SLC5A8, EI24, TP53, TOPAZ1, CRYBA1, SARM1, UNC5A, RPS6, CDK4, RPS7, PTPA, DEPTOR, TRAF2, CHAC1, ELMO3, HSP90AA1, HTATIP2, FAM162A, BMP4, PTPRC, NOG, ZNF385B, PRF1, NOP53, DHCR24, TFAP4, MTCH1, ARHGEF6, BTG2, AKT3, MKNK2, RPS27A, BID, TARDBP, VTCN1, DLC1, CREBBP, ANGPT1, GOLPH3, PLSCR1, NF2, ARHGEF1, NHERF1, BMPR1B, STXBP1, PRAMEF1, ERCC3, ANGPTL4, HRG, LGALS14, TIMM50, HINT1, LPAR1, AKAP1, SCRIB, IL7, NME5, XKR8, IL19, APP, AIFM2, PPM1F, MAGEA3, CHST11, ASCL1, PPIA, NOA1, AKT1, CNTF, BCL2L12, BNIP3L, ALX4, SENP1, FAIM, USP17L22, MLKL, KRIT1, IAPP, COLEC11, ZMPSTE24, NTN1, PRKACB, EXOG, SNAI2, NDUFS3, SRGN, PSMD10, FGA, CIT, FATE1, PSENEN, TRIM39, CASP3, COMP, GADD45G, RRP1B, STAR, APBB1, PLSCR3, G0S2, BARHL1, STK3, HYAL2, RIPK3, RTKN2, PRKAR1B, ERC1, GGCT, MECP2, NME2, ALDH1A3, NDUFS1, UBD, ARHGEF26, ABR, SIRT2, NUPR1, PHLDA3, PPARA, RMDN3, DMPK, HAX1, ERN1, RRAGC, CEACAM5, CAMK1D, PLEKHF1, PDPN, VDAC2, FNIP1, VIL1, BAD, SOX9, KCNMA1, CDKN2A, CD274, KIF14, XKR4, NSG1, PHLPP1, TGFBR2, TOP2A, CCR7, PYGL, PRKCB, ADIPOQ, RYBP, TNS4, AKAP12, SERPINB2, AHCYL1, CD40LG, ASNS, AKTIP, HRAS, STK17B, UCP2, PRAMEF7, NAIF1, TP53BP2, DPP8, CHP2, NCKAP1, SQSTM1, AHR, SOS1, NEK6, VEGFA, BCL6, STK4, NBN, DDX41, RSL1D1, CIDEB, LIG4, TRIAP1, AZU1, AIFM3, OLFM1, TIMP1, DNAJA1, FOXP1, PDE1A, IGF1, CCK, TAF10, CUL5, KRT8, DRAM2, NCKAP1L, KLF4, ZNF622, TAOK1, FOXQ1, IL3, SMAD6, GATA4, PIH1D1, CASP12, HPGD, CAPN10, ADORA1, GSDME, CAV1, PTGFR, RARB, MEF2D, DNAJA3, NAA15, DNASE1, HMGA2, ADAM8, SYNGAP1, ATG3, IL1A, PTK2B, MEF2A, SERPINB9, FASTK, IL6, AVEN, BIRC6, TWIST2, BDNF, NONO, NME3, SH3KBP1, EYA4, CAT, GRAMD4, SPRY2, PRDX3, ZNF830, TAF9, MELK, SRC, BIN1, ADAMTSL4, GRIK2, ENDOD1, VPS35, ACKR3, RIPK2, DDX47, HIPK3, ARRB1, RASA1, P2RX1, KDM2B, KDM1A, BEX3, ARHGEF3, ZPR1, ZNF304, PLA2R1, BABAM2, GAS2, NSMAF, SHH, FGB, CX3CR1, FAF1, PRAMEF2, GATA6, NOTCH2, IL24, BCL2A1, PRODH, DAPL1, GJA1, PREX1, PPP2R1A, TNFRSF10D, USP17L1, PIK3CB, PTPRZ1, BUB1, INHBB, DHODH, PRAMEF14, NLRC4, TNFRSF19, PPP1R13B, ARHGEF12, CSNK2A2, TNFRSF1B, CYFIP2, PIK3R3, NDRG1, NLRP2B, PDCL3, RFPL1, PINK1, SFRP1, MSH2, ITPR1, FIGNL1, GRK5, SLC30A10, PRUNE2, MSX1, FSTL1, MGMT, XKR5, RNF183, DPF2, PRDM9, ITM2C, WDR73, BCL2L2, NTSR1, PIP, ANXA6, USP17L2, MAP3K5, OXR1, DYRK3, IFI6, PDX1, IL7R, PIAS1, MAP2K7, PPP2R1B, OGG1, TCL1A, INS, VNN1, PNMA2, SOX8, AXL, PRDX5, PITX3, SH3RF3, VHL, CAPN3, TGFBR1, CNTFR, RNF157, FBH1, DIO3, COL4A3, DUX4, HDAC1, BNIP2, SYCP2, WNK3, HIPK2, MUL1, PSEN1, EDAR, BLK, TP63, NET1, HOXA13, CXCL10, ANGPT4, AATF, TIGAR, USP17L11, IRS2, REST, B4GALT1, PRAMEF12, NNT, IGF1R, EEF1A2, USP17L19, PML, INPP5D, NME6, MAP3K7, ARG2, SGK1, CSF1R, YWHAB, STK26, PDE3A, WRN, LHX4, PERP, SRSF6, CASP7, PDPK1, USP17L7, TIAM2, TGFB3, PHIP, CXCR3, BCL2L11, SIRT1, ARHGEF4, CDKN2D, IPMK, LHX3, EN2, PTPRH, EVI2B, JAG2, GLI3, NAA16, FGG, POU4F2, TEK, MTCH2, BFAR, LMBR1L, TLR3, CIB1, NF1, SRPK2, TRAF6, PAK1, QARS1, PIN1, TRAF1, EPO, NKX2-5, PSME3, RPL10, ITGA4, EPHA2, MTOR, ATCAY, PRKCH, SEPTIN4, ARHGEF5, G2E3, ADCYAP1, USP27X, NOX4, PROC, DLG5, RB1CC1, PELI1, TICAM2, YWHAG, FOXE3, RNPS1, PF4, DPEP1, CORO1A, CASP4, GNAI3, THOC1, PRKDC, UBE2O, IFIT3, MLLT11, RPL26, MRE11, MOAP1, LTBR, APH1B, IVNS1ABP, GRN, BCL2L13, RRAGA, MDM2, PPP2CB, ALB, BCL2, IRAK1, TRIM69, DAB2, C1QBP, TNFSF12, UBE2B, PHLDA1, RABGGTB, PPP3CB, SMNDC1, NUP62, PTCRA, EGFR, SIVA1, TOPORS, NMT1, JMY, CD2, FHIT, COA8, HYOU1, HSF1, PAK4, SLC27A4, ARHGEF7, MDK, CD24, PDCD1, SERINC3, LEP, ACAA2, BAK1, MAPK8IP2, BCL3, IL2, TCIM, TICAM1, PRKAA1, SFRP2, TXNIP, RGL2, ERCC5, PAK3, PTPMT1, FEM1B, LACRT, KREMEN1, ATOH1, EFNA1, TMBIM6, RAPGEF2, ARMCX5-GPRASP2, ACTN2, PLK5, MAP3K9, NFKB1, PDGFRB, ENDOG, ZNF385A, ARL6IP1, CHCHD10, TXNDC5, NOD2, TMEM14A, IER3, AKT1S1, DKKL1, UFM1, UNC5D, KPNA1, POU4F3, ADRA1A, NPM1, GATA3, ZBTB16, XKR6, ZMYND11, TRAF5, PDCD4, LTF, PRKAR1A, RGCC, HDAC3, DLL1, HEBP2, TLR2, COPS5, TAF9B, KNG1, TMEM109, GREM1, DNM1L, BDKRB2, KLF11, EMC4, CGB7, STK25, PNMA5, ANXA5, SOS2, LGMN, FAM32A, PTRH2, RASSF2, CCAR1, CHP1, PDCD5, FOXC2, EBAG9, IRAK3, HHIP, ALOX15B, LRP2, PRKAR2B, MNT, PRKCI, DAP3, MUC1, FZD9, AKAP13, NUAK2, CREB3L1, OPN3, TFAP2A, TNFRSF11B, EDNRB, GADD45B, GPER1, ORMDL3, CLN3, TMC8, CYCS, PLEKHO2, ATP2A1, PPP3CC, ADA, GRID2, CITED1, PRKN, SCG2, BIRC7, PKN2, BUB1B, IRAK2, TXNDC12, DDX20, USP17L4, TYRO3, RAD21, ARNT2, PLK1, RBCK1, PIK3CD, HYPK, MAPK14, MAX, MALT1, TP53AIP1, NME1, SNX6, GJB6, SMO, FGD3, STK24, AVP, ARHGAP10, FRZB, KRAS, PDCD6, MAP4K4, LDHA, SLC39A10

Column: Table_3.xlsx-Autophagy-gene_id
Genes (221): ARSA, WDR45B, KIF5B, ATG2A, EIF2AK2, RACK1, EDEM1, ATG12, SESN2, RAB24, ATG5, BAG3, CX3CL1, MLST8, MAP1LC3C, GRID2, RAB7A, ITGB4, HIF1A, FOXO1, MAP1LC3B, CASP8, NFE2L2, TSC1, EIF4EBP1, BIRC6, ATG4B, ATG4D, PRKCQ, WIPI2, ATIC, APOL1, NKX2-3, CTSL, WDR45, CD46, PRKCD, CAPN1, DAPK2, BNIP3L, EIF2S1, CDKN1A, UVRAG, FKBP1A, LAMP1, NRG3, TNFSF10, NAF1, CASP1, PTEN, IKBKE, NLRC4, CDKN1B, TM9SF1, BAK1, HDAC6, BNIP1, SQSTM1, CCR2, NRG2, PEA15, NCKAP1, USP10, GNAI3, RAF1, CDKN2A, FOS, ZFYVE1, PRKN, TP63, CANX, DNAJB9, ATG16L2, PIK3C3, ITGA6, STK11, SUPT20H, IRGM, CTSB, GABARAPL1, GAA, ITGA3, VEGFA, EEF2, DNAJB1, ATG101, ATF4, MAPK8, CASP4, VAMP3, ATG16L1, NRG1, CTSD, RPS6KB1, TSC2, BECN1, HGS, PELP1, IL24, FKBP1B, KLHL24, FAS, BIRC5, SH3GLB1, PEX3, CHMP2B, TBK1, SPHK1, DIRAS3, ERN1, ERO1A, ATG13, MAP2K7, ERBB2, ULK3, ATG4C, NBR1, RUBCN, EGFR, ATG2B, ITGB1, CXCR4, MYC, RAB33B, PIK3R4, MTOR, CAPN10, TP53, HSPA8, ATG7, LAMP2, CAMKK2, RB1CC1, TMEM74, CAPNS1, SAR1A, HSP90AB1, ITPR1, CLN3, VMP1, RGS19, SERPINA1, SIRT2, CHMP4B, PARP1, BAX, CALCOCO2, PPP1R15A, PRKAR1A, NPC1, NAMPT, PINK1, GRID1, RB1, DAPK1, MAPK3, PRKAB1, ST13, FOXO3, RELA, FADD, BID, BNIP3, ATG9B, CAPN2, MBTPS2, ARNT, SPNS1, AMBRA1, GABARAPL2, HSPA5, EIF4G1, ATF6, SIRT1, TUSC1, IKBKB, ARSB, RAC1, TP73, BCL2, ATG14, CASP3, BCL2L1, WIPI1, RAB11A, ULK2, DLC1, NFKB1, ATG9A, TP53INP2, ATG10, ULK1, MAPK8IP1, RAB5A, ATG3, MAPK9, BAG1, WDFY3, P4HB, CCL2, DRAM1, CFLAR, RAB1A, VAMP7, GAPDH, EEF2K, HDAC1, IFNG, RPTOR, HSPB8, MAP1LC3A, MTMR14, GABARAP, PEX14, RHEB, ATG4A, DDIT3, GOPC, MAPK1, PTK6, EIF2AK3

Column: Table_7.xlsx-53_genes_applied_in_RCD_model-AKAP12
Caption: above RCD-related genes to construct a risk assessment model through LASSO/Cox regression model ( **Table S7**)  Click here for additional data file
Genes (53): LDHA, DNASE1L3, ANGPTL4, RBCK1, SNAI1, HTATIP2, RPTOR, OAT, PLIN2, BCL2L1, LATS2, ID1, ATG10, ANKRD1, TNIP2, ALDOA, HSF1, ATG4A, TYMS, SPIN2B, DSG2, SIX1, NCK2, VEGFC, SLC27A4, MAPK7, HTRA2, CYP19A1, USP4, ITPKB, PPP3CC, CLEC7A, CIDEA, CCND2, NACC2, TNFRSF19, AIFM3, NBN, LDLRAD3, GLS2, NUPR1, TFAP2A, UBB, STK3, CRHBP, STK24, DCBLD2, SYP, HCLS1, FMN2, GNPNAT1, DKK1, PHKG2
